Source: Rummagene, which extracts columns of genes from supplementary tables. Genes are given as human symbols even where the study used another organism, and not in the table's order.

Genes (1264): RIPK4, NTSR1, ZNF385C, SEMA3D, SPNS2, TRIM49C, GCNT4, MYOZ1, SCGB1A1, BTBD17, TMPRSS11A, FOXO6, NFIB, AKAP4, LHX6, LRRC7, GRIK3, CAPN6, KCNJ3, TNFRSF9, WIF1, FOXI3, LRP2, GABRG3, SFRP1, ZNF679, CDKN1C, DMRTB1, PLS3, EVX2, NANOS3, CENPW, VWA3B, KLHL13, EIF4E1B, ANO4, SPINK6, CXCL12, PRSS56, SERPINB13, SIPA1L2, KCNA1, SPECC1, EFCC1, FUT1, OR2T8, SPPL2C, EFCAB5, FBN3, TNFRSF11B, PPP1R17, SMIM9, KCNH7, BMP5, OPN5, NPY2R, NDST3, KCND2, PTPN5, TUNAR, SYK, KRT14, FGF18, STUM, MRGPRE, F10, DNAI2, CROCC2, SEMA3A, VWA5B1, GYPE, GPR88, FOXN4, MYB, CTCFL, TES, GAD1, GALNT14, CALHM2, DENND2C, PRPH2, KCNK3, CNGA1, FAT3, TRPM3, SEMA3C, PRR35, RAB11FIP2, BEND7, CFAP61, MYO7B, CALCRL, DDN, CSF2, CD226, GRM5, NPR3, NIPAL1, CLU, TWIST1, PRAMEF19, SLC17A9, IHO1, VWC2L, LCN8, PNPLA1, CARMIL2, ABRACL, KLK4, OTX1, NKD1, PSAT1, NXPH2, AMY2A, EPHA7, BRINP1, USH1G, NPAS1, KCND3, ABO, HOXD11, PRSS12, SPTLC3, PTGFR, VIT, CACNA1I, NEDD4L, HK2, CHRNB4, KL, C1QTNF4, MYOCD, STC2, LGR5, FBXO40, AXIN2, TRIM58, HOXA2, TNNI1, LRIG3, LEF1, TBX1, GFPT2, SCEL, DRGX, CACNA1H, CDH23, C7, CTTNBP2, TEKT1, SLC6A4, CYP11A1, ITIH5, INHBA, ALPI, TMEM132E, MYT1L, SMYD1, ULBP2, TMEM132C, VTCN1, ALDH1A3, ADAMTS20, FANCC, CCDC62, TRPA1, IGSF1, TMEM255A, CARTPT, SYN2, TRHDE, HECW1, SPOCK1, HCAR3, TH, SLIT1, ALDH8A1, EN1, ATOH1, CRX, INSM2, KCNJ4, PDE6G, COL19A1, FAM216B, SH2D6, AKR1C1, PDE6A, GPR179, NRL, FOXG1, LRAT, RPRM, GPR12, AGTR1, LEMD1, PASD1, GOT1L1, NPS, PCDHA7, HYDIN, TNNT3, GABRA5, AIRE, GSDMD, CPLX4, PPFIBP2, PAQR9, SYNJ2, PITX1, NKAPL, TRIM67, WFDC5, STC1, DEFB124, LRRIQ1, NIM1K, TBCK, NR3C2, FOXL2NB, ISM2, TJP3, TTR, SPMIP9, LMOD2, L1TD1, SLC2A14, GLT8D2, TSPEAR, ZNF257, TMEFF2, KRTAP10-10, GNGT1, DIO2, RAD51AP2, HHLA2, ACKR3, SRD5A2, GYPB, PIRT, UNCX, CCDC68, RFX2, KLRD1, KLHDC7A, ABCD2, NOTUM, TUBB2B, RBM24, EPHA6, FEZF2, VWA3A, ARHGAP15, PAPSS1, EML1, RDH8, RP1, CD82, TMEM229B, SLC8A1, DBX1, DCBLD2, APP, EFNA2, TMEM196, GNGT2, KREMEN1, CST3, KLK12, GJA3, PLEKHH2, RSPO4, NPAS2, FOXA1, TRDN, DSG4, LIF, PRCD, CDK5R1, COLEC10, KLF12, FOXE3, SLC22A23, TRIM71, VIM, MEGF11, MIMS2, MPPED1, TGFA, SLFN11, OR5K1, SV2C, OR2L2, CALCB, CPNE4, GPR78, GALP, ASCL4, NYX, SNAP91, CLYBL, NDNF, PTPRQ, CD5, GABRG2, OR7D2, FZD6, LHX3, TAC1, CITED2, SPINK13, KCNA5, ENC1, PRRX1, CFAP46, ZIC5, DCAF12L1, ECEL1, ALK, SLC7A8, MYT1, ENPP3, GPC6, WDR64, ZNF154, LACTBL1, ASXL3, RUNDC3B, TEX15, SETD7, MOCOS, CDYL2, TMEM215, PTGS1, RIMS1, PRMT8, EDARADD, EFNA4, PDE11A, SH2D7, MUC19, CDCP1, OR2K2, KRT83, CADPS2, YIPF7, MAGEA12, HCAR1, ADAMTS3, MAGEA6, CRABP1, PELI2, ABHD12B, DCDC2, FRMD6, P4HA2, PKP4, SEMA3B, HOXA1, TBX21, NETO1, CLVS2, PDILT, AMHR2, ZSCAN12, RAX2, EPHB6, CRH, TMEM47, CNTNAP5, NXPH3, GRM4, DMRTA2, GUCA1C, ODAD2, TMEM51, ALCAM, PGC, MAGEA11, PLCXD3, RCVRN, MAP3K19, STOML3, HDAC9, AKR1E2, CCL25, CDH9, DPP6, PHLDA1, OTOP3, NET1, PKHD1, PDE9A, FCER2, HS3ST5, UBE2QL1, LY6G6D, LHX5, GALNT10, COL3A1, INSC, DACH2, CCDC3, KIF12, TRPC5OS, ST18, LVRN, SHMT2, TACR3, DRP2, MCOLN3, PCNT, HOXB8, MOB3B, PDE1C, CORO2B, KIF26A, GRIP2, SLC37A1, REM1, GRM8, SYT6, SLITRK4, NPFFR1, GALNT15, MUC16, SCUBE1, DCX, RNF183, PPP1R1B, DCDC1, PRL, LSR, CFAP100, CACNA1E, LRRTM1, MDGA1, NTN4, TMEM45A, TMIGD3, IGF2, TRPC7, PCGF5, ZNF534, MYOT, PCDH11X, ZNF215, SAG, SCARA3, RPH3A, MEPE, TNFRSF11A, MSX2, AQP3, CHRNA4, SHISA6, VWDE, NPTXR, NWD2, DCAF12L2, CEP112, EDN3, BARHL1, NPY5R, RAVER2, ADARB2, SPX, NRTN, KRT15, LBX1, IL15RA, NNAT, WNT16, TNFRSF18, NEUROD1, PNLDC1, MAGEC1, LRRN1, FRK, ALPL, ISM1, SYCP1, ABCC12, EML6, CHRM4, GUCA1B, TRABD2A, KRT31, OTP, TRIM6, SYCP2L, PLTP, COL27A1, OPALIN, MIA, PRKG2, DLX5, GATA4, ANKRD33, CELF2, S100A5, MYBPH, TBX18, LIN28B, CDHR4, DSG1, RNF133, ZNF503, TNC, SLC6A15, PRKCB, SRPX2, ADH1C, ITGA9, PPP1R3A, MGAM2, FABP4, TRIL, C22orf31, SNX20, NRCAM, FAM149A, KRT222, BOD1L2, SEMA7A, CLDN19, CDH1, TTYH1, ACSM1, DEFA5, ID4, KHDC1L, SMOC2, CCNO, LGSN, PPP1R16B, CACNA2D1, CHRNA3, PRPH, SCRT2, NTRK3, MAFA, BARHL2, NRN1, CABP4, ASCL5, ERN1, FST, PLXDC1, CNGB1, LRRC63, PRR9, LMX1B, RFPL4B, LGI2, DPF3, PLEKHF2, KLHL29, CHRND, JAM2, EFHD1, MYO1H, PRICKLE2, KLK13, PRDM6, KRT33B, PYY, RNF180, GLRA2, SP7, CTNNA2, SLC1A7, COL16A1, ZBBX, MMP2, GALR1, KCNC2, OPTC, ELAVL4, B3GNT9, HOXD4, LHFPL5, EYS, SORCS3, SNPH, POU4F1, WNK4, NOS2, JPH1, DCN, C14orf39, KCNQ1, RSPO1, ARMC3, SGK1, ARC, FGF10, ZSCAN4, ZFP42, DNAAF6, ADGB, AHR, SPANXB1, SUSD1, ZNF732, EGFR, NPNT, NEUROD6, CPN1, SPANXD, ERVMER34-1, SPNS3, DLX3, RGS7BP, ST6GAL2, CNTN1, INHBB, SELENBP1, TNNC1, CFAP206, ESYT2, NKX3-2, EBF2, PADI3, VSTM2A, GDNF, ETNK2, MSC, MEOX2, STH, SPRY2, ADORA1, FGF20, CRB2, MCF2, RGL1, CEMIP, PRDM12, CD200, GPR68, RAI2, TRPM5, CAMK2N1, RHO, PCSK1, SYTL4, NXPH1, CACHD1, CDHR1, RGS7, CFAP77, EYA1, CYP19A1, RAX, ADAMTSL1, KCNS1, DDC, SMIM24, PDLIM3, FREM2, CCDC152, LHX4, IGFL3, ZNRF4, HHIP, DDX31, MAGEC3, ALPP, DLX4, BRINP3, COL10A1, ADAMTS7, GRK3, NAT16, GXYLT2, RASSF3, OR2W3, PODNL1, FAM78B, STAC, GRM1, SIX6, ZNF98, SLITRK6, SATL1, PCDH7, CLEC2L, CNTN5, LMX1A, COL8A2, LECT2, CATSPER4, NR1H4, MYO1B, CCDC28A, SERINC2, RBM46, DYDC2, TYR, ZBTB18, RTTN, LDLRAD3, ZNF831, PTHLH, L3MBTL4, PDE7B, KLHL40, ATP8A1, SLC10A4, CUBN, NALF1, SIX1, ADGRG2, LOXHD1, ATP1B4, SH3GL2, EPHA5, PCDH17, ERICH2, BEND4, NKX6-1, ASIC2, KCNJ5, ASMT, TSPAN9, MKX, FRMD4B, FZD10, PLA2G3, C1QL3, COL5A1, AGXT, GK2, NOS1, SHTN1, CACNG8, HOXB7, OCA2, ZNF804A, PGM5, SLIT2, MET, RTL1, ZNF804B, ASCL2, TMC2, CCDC169-SOHLH2, TMEM108, AGBL1, CRLF1, TENM3, ADGRG6, HS3ST3B1, BCHE, P2RX6, OPRD1, PTBP3, CNTN6, ABTB3, PLAC1, TLX3, CCBE1, GABRE, RGR, ARRB1, DDIT4L, PIWIL4, FOXP2, MSR1, RIPPLY3, MTSS1, PTGER2, PROKR2, LPO, REG1B, DSP, PTCHD4, FGF2, CNGA3, RASGRF2, CABS1, GPR17, DKK4, FGF5, RELN, FNDC1, HUNK, EMX1, COL2A1, NR2E3, DOK6, ELFN2, ELAVL2, COL23A1, GDF7, PRELID2, SHD, KRT19, F13B, FMOD, LGALS9C, ADH1B, CPS1, ESX1, GPC5, CD300LG, PAX3, NPVF, EPPK1, ASB13, CCDC144A, SLC1A3, EOMES, SOCS2, GSTA1, SFN, DKK2, ASPN, PDE4B, FBXL7, THSD7B, FBXO39, LMO2, SLC35D3, NOL4, SCGN, TAL1, CACNA1A, BHMT, VAX1, NAV2, NKD2, EMB, MAGEA3, ADRB3, FJX1, PCDH8, CDH12, COL13A1, NTRK1, LHX8, FOXA2, CAMKV, TOX, HOXD10, CPA1, BNC1, TMTC2, NECAB2, RAPSN, RNF148, PPP2R2C, APCDD1, FZD1, HES6, GPR37L1, SLC6A3, CACNG3, VSX2, POU6F2, IFNLR1, TMEM213, HOXD8, HOXD9, DMRTA1, MB21D2, PRAMEF20, IRX5, PPEF2, FOXL2, SLITRK3, C3orf22, DLK1, B3GAT1, ZNF716, MYL1, SLC6A2, GJD2, KCNK2, CD24, C7orf33, MYO3B, C18orf63, PAPPA2, HAND1, ZFHX3, RASGEF1C, NCR1, LYPD2, APLNR, CXCL11, TPBGL, PLPPR3, NOX4, POTEF, HTR2C, ICAM5, CFAP47, SOHLH2, PHLDB2, ESPNL, SYTL1, KCNH5, EMX2, NKX6-3, FHAD1, HERC3, OSTN, LOXL1, CCDC172, PHF3, PCSK9, TSPAN11, IZUMO1, HOXC13, TRHR, IRAK3, CER1, XAGE5, BMP4, ECT2L, MRAP2, HECA, RTP5, NPFFR2, MAPT, RASIP1, RPRML, EPHA4, C8orf34, CYB5R2, CFAP74, PDLIM4, PLCB1, HNF1B, EDIL3, GPLD1, GLRA3, ASB15, GHR, KHDC3L, ZP2, PLSCR2, ITIH2, TPSG1, PNMT, TMEM114, AWAT2, KRT17, MYRIP, TCP11, LRTM1, XG, CATSPERD, NUDT4, SGIP1, PLA2G4D, EN2, PYGL, IMPG1, DKK1, OPRM1, ART3, MAT1A, HCRTR2, ATOH7, AKR1C2, FUT4, GPR26, MDGA2, SIX5, ACHE, ANKRD30B, EPHA3, ZMAT4, XKR4, RASAL1, RGS8, OR2AG2, ADAM19, PDE6H, HAS3, IL1RAPL2, CIDEA, TRIM51, ADGRV1, TPH1, LUM, IPCEF1, CYP4F12, PTX4, FKBP10, HOXD1, KBTBD12, CLCN2, TMEM132B, RALYL, GSG1, FGF8, LHX1, CD70, MPP1, SUSD4, HOXD13, SLC5A8, IFT57, RGS9BP, TEX11, TRIM49B, FSTL5, CNGB3, KLHL1, NPY1R, FOXF1, CFTR, SALL3, SORBS2, DSG2, SLC13A2, TPRX1, PRODH2, LHX2, KCNJ18, ONECUT1, DNTT, CRISP2, SAMD7, PCDHGB1, AMPH, AIMP1, ROR2, HACD1, ZNF705A, GOLGA6L2, IFNK, LRRC38, VIPR2, ARPP21, LTK, YAP1, EVPLL, MSLN, GABRR1, SLITRK1, AFF2, SGPP2, NTN5, COLGALT2, OSR2, AGR2, LGR6, RSPO3, RUNX1, TMSB15A, OLIG3, SLC16A7, PATJ, TLE2, RNF43, KRT16, NPHS1, PRSS33, CMKLR2, GCM1, RBP3, COLEC12, OR2AT4, KRTAP17-1, CDH18, CHRNA1, TGFBI, EBF1, MED12L, TPPP3, MGAT4C, PDZK1, OVCH2, LHCGR, PRDM13, MPP3, PTCH2, DMRT2, CRHR1, GALNT12, KCNK17, CDC14A, LAMP5, NCMAP, MATK, HMX3, TTC9B, SIAH3, PIWIL2, TCF7, CHRM1, BLK, NEU2, LPAR4, CALHM1, AKAP6, GHRHR, NGFR, RUNX2, TRIM49, VHLL, SCN3B, PDC, IL20RA, FAT2, ARL4D, CRHR2, ZNF648, DNAH7, WNT11, DCT, OR2T33, POU3F1, ATOH8, ZAR1, CPNE9, CCDC187, FREM3, PRAMEF12, ABR, LIN7A, MATN4, KRTAP10-6, YBX2, EPHA8, ADAM12, MAGEL2, ADRA1A, KLK10, GPR153, RASL11B, TNFSF11, GPA33, ENTPD8, SLC17A6, TNFRSF19, ESRRB, TMPRSS11F, CPB1, HTR1A, KCNIP1, RASSF10, BTC, PCOLCE2, MYH15, GUCY2D, EFHC2, HOXB13, EPO, LRP4, ESRP1, PDE2A, ZNF676, TNR, NECAB1, GYPA, MAB21L1, LRRC55, GADD45A, MYOM3, CFAP73, BNC2, EBF3, HMGA2, CCDC148, SP5, SLC13A1, ZAN, HAND2, PTPRT, ARHGAP36, A4GALT, REDIC1, MLPH, CABP1, PALMD, HOXD12, UNC5D, GNAT1, NKAIN1, ERBB4, C16orf90, IQCF3, ANK3, ENOX2, KCNB2, POPDC3, MAK, RXFP3, HMGCLL1, SLC24A4, TSPAN17, GMNC, QRFPR, EMID1, DLGAP1, KCNK1, ALX1, ITGA2B, FOXI2, IQUB, NR2E1, TMEM100, OTOP2, GRK1, GRIA2, AIPL1, SPON1, SMIM43, PCDH11Y, MC5R, TGM3, NXPH4, SLC22A16, HLX, SH3GL3, CBLN2, NGF, NSMF, IL22, SI, RD3L, ZIM2, ISLR2, RSPO2, ASB5, SHOX2, SNCAIP, RASSF9, TTC6, BAMBI, MCC, CLDN9, TTC29, COL21A1, DIRAS1, TRPC5, PAK3, QPCT, SYN3, TFAP2A, CAMSAP3, LRIT1, TSHB, NDP, ADGRB3, SLC30A3, PLCH2, RREB1, CELF5, MYBPHL, MYZAP, KAZN, DSCAM, OVOL2, ADGRL3, SP6, IQSEC3, DDR2, NID2
Column: vdaf194_suppl_supplementary_tables_3.xlsx-DE_genes_WNT_vs_other-Gene_name

Genes (1263): CARMIL2, ISM2, TNFRSF18, CCDC144A, ELAVL4, KRT83, KHDC1L, HS3ST5, DCBLD2, COL3A1, TRIM6, TPRX1, ZP2, CD226, KCNA5, LECT2, SPRY2, FGF8, KIF12, PRL, PRMT8, MDGA1, GSTA1, HCAR1, ASB5, CELF2, WDR64, EPO, PTGER2, GALNT12, CST3, POPDC3, HS3ST3B1, ANO4, DMRT2, WIF1, CALHM1, PPFIBP2, MPP3, C22orf31, CACNA1H, MC5R, KRTAP10-10, FOXA2, LGALS9C, PLA2G4D, C7, L1TD1, TUNAR, CALCB, POU4F1, NAT16, FGF10, PAQR9, YBX2, CNGA3, NKX6-3, LGI2, LHCGR, COL13A1, HUNK, KAZN, F13B, SRPX2, NKD1, AXIN2, TH, IGFL3, NDP, SYCP1, HOXB13, OTOP2, HMX3, SMIM24, REM1, PTHLH, P2RX6, LGR5, GCM1, SEMA3D, CDCP1, NEUROD6, PTGFR, ATP1B4, MSX2, CMKLR2, CACNA1I, GLRA2, CAMKV, ZBBX, NPAS2, CITED2, CEMIP, PDE6A, CNTN6, ELFN2, EPHB6, PRDM6, ID4, CHRNA3, LHX2, RAX, BTBD17, MYZAP, DNAH7, CYB5R2, LHX1, SHD, KRT16, VIPR2, HAND2, RTL1, ADH1C, TTC6, NXPH1, DENND2C, SETD7, ZNF648, VWA5B1, TPSG1, TSHB, PCDH11Y, FNDC1, FGF2, CSF2, SFN, IRX5, PLCXD3, CNTN1, PSAT1, SHISA6, RSPO2, ADRB3, HOXB8, TSPAN9, PHLDA1, LMX1A, DSG1, KBTBD12, NECAB2, SPNS3, GABRR1, PRODH2, SAMD7, NTSR1, CIDEA, DLK1, ALCAM, PCGF5, RGS7BP, ARHGAP15, RUNX2, CACNA1A, SLC13A1, CATSPERD, HMGCLL1, FOXI2, SNAP91, KCNS1, ADRA1A, MIMS2, LRRC63, GOT1L1, LRRTM1, EPPK1, PTPN5, AKR1C2, VSX2, KHDC3L, ERICH2, KLHL1, VWDE, NSMF, TMEM213, SPPL2C, RREB1, MUC19, ATP8A1, OR2T8, EVPLL, OTOP3, RPH3A, EFCAB5, IQCF3, NPTXR, ERN1, PRKG2, RAX2, ASPN, TFAP2A, ZNF831, STC2, PATJ, AQP3, PPP2R2C, MPP1, EDN3, GUCY2D, KCNK1, TRIM71, PRCD, EDIL3, OR7D2, KL, MSC, EPHA5, FRMD4B, ITIH5, IL20RA, GATA4, KREMEN1, SLC24A4, RXFP3, NPY5R, CABS1, STC1, FZD6, MB21D2, SLC17A6, CER1, MGAT4C, ITGA2B, TMEM229B, SHTN1, ITGA9, COL16A1, FOXG1, GYPB, SHOX2, LHX6, FOXE3, AMPH, LMOD2, INHBA, SLC10A4, EPHA8, AKAP6, PLCB1, GUCA1B, LHX3, COL5A1, IHO1, RSPO1, GNAT1, PTBP3, CDC14A, CRHR2, TMPRSS11A, GDF7, KRT33B, GHRHR, FOXP2, ESRRB, RAI2, EFHD1, INHBB, FGF20, MEOX2, NUDT4, UNCX, TBX18, TMEM132B, RBP3, KCNJ5, ARRB1, PGC, DLX5, LEMD1, TMTC2, ARPP21, RASSF10, NKD2, SPINK6, PCNT, KCNK17, PASD1, SLC6A2, FABP4, AKAP4, EMID1, HOXA2, OSTN, FKBP10, PCDH8, BRINP1, ADAMTS20, NOL4, ZNF154, MAGEA3, TRIL, SIAH3, AIMP1, LRP4, NR3C2, FAM78B, PCOLCE2, TMC2, SPANXD, NXPH2, ARMC3, ENC1, TNC, IFT57, SYN2, ICAM5, IGSF1, ZNF385C, ADAMTS7, PRSS12, TPPP3, RTP5, SAG, DCN, DCX, NPS, HOXC13, ANKRD30B, TMEM255A, KCND3, KCNA1, AIPL1, DDX31, CFAP100, EFNA2, PCSK1, IL1RAPL2, PRDM12, HOXD11, RASL11B, PDLIM4, MYOM3, SGIP1, CAMK2N1, C3orf22, SCUBE1, SV2C, RAVER2, ABHD12B, F10, SLC6A3, RIPPLY3, MAGEA6, CDH18, ZNF676, MAGEC3, CPLX4, ALDH1A3, XKR4, OTX1, ZNF215, SYK, PLA2G3, EMB, GRM1, MYO3B, KRT17, SYN3, DMRTA2, CCDC148, CUBN, NRCAM, ADGB, TNNI1, MCF2, DACH2, IGF2, NOS1, TTC29, OR2L2, PKP4, LDLRAD3, ZNF804A, CXCL11, TPH1, HK2, FUT4, MATK, TWIST1, SLC37A1, CACNG3, OR2K2, MAP3K19, HOXB7, PDE2A, GADD45A, CNGB1, KCNJ3, OVCH2, PRSS33, CABP4, ADAMTSL1, DRP2, MYOT, ARC, KLK12, CPS1, RFPL4B, RTTN, CRHR1, SOCS2, KRTAP10-6, VTCN1, UNC5D, ALX1, NRN1, TGFA, SMYD1, CFAP206, DPP6, GABRE, PELI2, COLGALT2, ZNF503, TTYH1, RASGEF1C, LTK, DKK1, PLSCR2, ADARB2, ATOH8, OPALIN, APLNR, MYT1, EDARADD, EFCC1, PDE9A, ASB15, STOML3, DDC, MAB21L1, FEZF2, SLC6A15, OR2W3, EBF1, MAFA, TNR, KLHL40, TRHDE, LAMP5, PRDM13, SCN3B, ACSM1, MSR1, ZNRF4, YAP1, EVX2, KLHL29, CBLN2, TMEM100, CALHM2, MUC16, EPHA7, TLX3, CEP112, IRAK3, NKAPL, ALPI, PPP1R3A, GABRG2, CRLF1, ADAM19, MKX, SCRT2, MOCOS, APP, COLEC12, PPP1R1B, PAPPA2, CTTNBP2, LBX1, LEF1, OPN5, CTCFL, ONECUT1, LHFPL5, NTRK1, CCDC169-SOHLH2, ABCD2, CCDC172, GALR1, DRGX, SH3GL2, KCNK3, DDN, SEMA3A, GALP, GALNT15, COL21A1, RSPO3, ANKRD33, SPANXB1, SORCS3, GNGT2, NWD2, MYOZ1, SHMT2, CACNG8, MYO1H, TTC9B, CENPW, CDKN1C, PLAC1, CDHR1, PRKCB, HYDIN, LRRN1, VWC2L, NYX, ASCL2, SPTLC3, KCNK2, ESPNL, KCNH5, CPN1, CLDN19, GRIP2, C1QTNF4, LIN7A, KCNH7, PRAMEF20, CYP19A1, ASMT, TLE2, FBXO40, BNC1, SPOCK1, FOXF1, JAM2, SUSD1, HECA, HACD1, RNF180, WNT16, SPX, CHRNB4, SFRP1, GHR, TRPC5, KRT14, ADORA1, NIM1K, SLITRK3, MIA, RALYL, GPR68, ZIC5, TBX1, REDIC1, CARTPT, RAB11FIP2, FBXL7, PCSK9, KLK13, GRM8, IMPG1, SMOC2, DSG4, NR2E3, MSLN, NPFFR1, HAND1, L3MBTL4, S100A5, KRT15, RASAL1, PDILT, C16orf90, SUSD4, TMEM114, CFAP77, GPR88, ELAVL2, TJP3, IL22, EML1, EGFR, SLITRK1, FGF18, SLC16A7, SLC1A7, TEKT1, GFPT2, LACTBL1, KLK10, DDR2, RNF148, ZFHX3, SEMA7A, NIPAL1, SEMA3B, HHIP, BEND7, LOXHD1, ZSCAN4, C18orf63, FOXL2, PLEKHF2, PCDHGB1, VIM, FST, ODAD2, MYO7B, MLPH, DLGAP1, C8orf34, NKX6-1, MAGEL2, VIT, PNMT, RUNX1, AMHR2, MDGA2, TRABD2A, MTSS1, CLDN9, RD3L, MGAM2, CDHR4, DCT, RGL1, PRAMEF12, DNAI2, ECT2L, GPLD1, PTPRQ, TRIM49B, FRK, SIX5, KRT19, NDST3, HNF1B, BAMBI, LMX1B, PLPPR3, GSG1, SEMA3C, IL15RA, ADGRG2, LHX8, DCAF12L2, ISM1, LRRC7, DIO2, CCDC187, GALNT10, PTCHD4, HHLA2, MEPE, ABCC12, SLC22A16, NXPH3, DPF3, SELENBP1, DLX3, SNX20, UBE2QL1, CHRM1, ENOX2, ABRACL, ERVMER34-1, CRISP2, INSM2, GPR17, PCDH7, COL23A1, RHO, BOD1L2, KCND2, GRM4, RBM46, PDE4B, HCRTR2, QPCT, MYBPHL, RGS9BP, DSG2, PNPLA1, OR2AT4, ASXL3, LRP2, NET1, GPR37L1, ATOH1, NCMAP, PRAMEF19, CPB1, ABR, NTN4, COL8A2, CCBE1, CCDC62, NKAIN1, FAM149A, EMX1, OLIG3, DCAF12L1, GRM5, PCDH17, POTEF, CHRND, GMNC, ZAR1, TRIM49, RPRM, SLFN11, PNLDC1, LGR6, CFAP61, TNNC1, ARHGAP36, ST18, ZFP42, GPR12, RGS8, PDC, SPON1, LIF, NKX3-2, SPECC1, NPAS1, SERINC2, FREM2, MED12L, PAX3, NTRK3, RDH8, SGK1, HES6, GRIK3, NNAT, HOXD12, ADGRB3, TES, RIMS1, ADH1B, EFHC2, PYY, STH, XG, HOXD4, DKK4, PALMD, ENTPD8, DSP, ADAMTS3, STUM, NALF1, ZIM2, SYTL1, CAPN6, GUCA1C, RIPK4, PTX4, PPP1R16B, DMRTA1, BHMT, KIF26A, RASIP1, DDIT4L, GCNT4, CACHD1, GRIA2, NGFR, AGTR1, MYO1B, KLK4, SLC35D3, GDNF, PRICKLE2, KRTAP17-1, HAS3, AWAT2, PYGL, COL19A1, IQUB, LVRN, OCA2, EBF2, IZUMO1, TEX15, ULBP2, NOX4, QRFPR, VWA3B, PRELID2, PROKR2, SI, RP1, DYDC2, TPBGL, ALPP, CFAP46, TNNT3, CYP4F12, AGXT, EPHA4, POU3F1, PDE11A, SCGN, B3GAT1, CAMSAP3, LPAR4, NFIB, GABRG3, TRPC7, SOHLH2, C1QL3, LHX5, NTN5, USH1G, NDNF, BNC2, PLEKHH2, ESYT2, SRD5A2, IFNLR1, FBXO39, GRK3, LUM, ABO, EML6, FAM216B, CPNE4, MET, TTR, DLX4, FOXI3, SLC30A3, LRRC55, KLHL13, TMEM47, HMGA2, LRRIQ1, CORO2B, EBF3, ITIH2, LRIT1, OTP, BARHL2, SLC6A4, FUT1, IFNK, LRAT, CLEC2L, PGM5, AHR, GALNT14, MAK, TRIM49C, MYRIP, TSPEAR, GJA3, THSD7B, PPEF2, GPR179, EN2, AKR1C1, PLS3, TBCK, ZNF257, LGSN, FOXL2NB, LYPD2, MYBPH, ZNF679, NXPH4, CCL25, RNF133, CNTN5, GRK1, HLX, TMEM132C, CXCL12, CCDC3, CRX, FAT3, PADI3, RNF183, SP5, PAPSS1, SLC7A8, FZD10, CROCC2, NRTN, PAK3, SLC22A23, SH2D7, PRRX1, PHF3, TBX21, EIF4E1B, ASCL4, NR1H4, SIX1, BLK, SYT6, CDK5R1, FHAD1, SPMIP9, PTPRT, MYB, GPR78, CCDC28A, B3GNT9, AGBL1, LRRC38, CNGB3, MCOLN3, SLITRK6, PRR9, INSC, OPRD1, CPA1, C7orf33, HTR2C, MAGEC1, SYNJ2, LSR, ACHE, ARL4D, CACNA2D1, TCF7, KCNJ4, IQSEC3, OR2AG2, MYH15, MCC, ENPP3, NPY1R, WFDC5, CD24, KCNJ18, SLC8A1, PITX1, RASSF9, GSDMD, ERBB4, PRPH, MRAP2, ZNF804B, SPNS2, TRIM58, VSTM2A, NOTUM, SCARA3, RAD51AP2, CALCRL, RASSF3, SALL3, TMEM45A, TMEFF2, DNTT, RFX2, ZNF98, CTNNA2, MYOCD, TMPRSS11F, FMOD, TNFRSF19, PTCH2, GPC5, MAPT, SIPA1L2, SLC13A2, NEU2, NPY2R, ALPL, BTC, BMP5, PODNL1, FOXO6, TMEM132E, NECAB1, ROR2, VWA3A, NAV2, ZSCAN12, RUNDC3B, OVOL2, KCNIP1, PIWIL4, CFAP73, EMX2, GXYLT2, RPRML, DMRTB1, CHRNA4, SYTL4, OPRM1, PIRT, BEND4, MAGEA11, PCDH11X, SIX6, LIN28B, CELF5, EOMES, VAX1, GAD1, P4HA2, SH3GL3, ZAN, COL27A1, DEFB124, NANOS3, EFNA4, TRPM5, A4GALT, CFTR, FSTL5, HOXD13, GYPE, YIPF7, KLHDC7A, HOXD8, CCDC152, TACR3, PDE7B, TRHR, CABP1, STAC, ABTB3, FAT2, LOXL1, TUBB2B, SCEL, KCNQ1, DIRAS1, MYL1, DKK2, TAL1, AKR1E2, CYP11A1, CDH9, RGR, TSPAN11, PIWIL2, FZD1, CLVS2, CADPS2, NPR3, PRR35, GOLGA6L2, CD5, KCNB2, PHLDB2, ANK3, PLXDC1, ZNF534, ADAM12, COLEC10, COL2A1, LHX4, OR2T33, PDE6G, GPA33, EPHA3, TRDN, CNTNAP5, RBM24, DCDC2, BMP4, CPNE9, DCDC1, FREM3, TMSB15A, TYR, LMO2, FANCC, NID2, CFAP74, SCGB1A1, HECW1, HERC3, LRIG3, SP6, TENM3, CD200, SNCAIP, SPINK13, ISLR2, TNFRSF9, EYS, PTGS1, ZBTB18, RGS7, AMY2A, CFAP47, MRGPRE, ECEL1, ZNF705A, MAGEA12, PKHD1, ART3, ZNF716, PDE6H, GPR26, CACNA1E, DNAAF6, HCAR3, SGPP2, FOXN4, EN1, HDAC9, CHRNA1, CCDC68, SNPH, OSR2, ESRP1, CHRM4, NR2E1, GLRA3, PLTP, SH2D6, HOXA1, CDH12, SMIM9, KRT31, GK2, CDH1, TGM3, TCP11, ALDH8A1, MAT1A, NPFFR2, MMP2, MPPED1, C14orf39, OR5K1, PCDHA7, CRH, TRPM3, HOXD9, CRABP1, TEX11, RELN, LPO, CD300LG, TRIM67, ESX1, TMEM51, FBN3, DEFA5, TMEM108, KLRD1, CLU, GPR153, SLIT2, SLC17A9, CD82, NOS2, ZMAT4, TAC1, TNFRSF11A, WNK4, AIRE, KRT222, ST6GAL2, GABRA5, BARHL1, CRB2, ASIC2, TNFRSF11B, TMIGD3, MEGF11, NGF, ALK, SATL1, SERPINB13, CLCN2, DOK6, HOXD1, RCVRN, KCNC2, TRPA1, SYCP2L, COL10A1, GNGT1, DBX1, HTR1A, PPP1R17, NEDD4L, XAGE5, AGR2, TOX, WNT11, APCDD1, TRIM51, TRPC5OS, PRSS56, EPHA6, NETO1, SLIT1, PLCH2, SLITRK4, SLC5A8, RAPSN, LCN8, OPTC, ADGRV1, SP7, ASB13, SLC2A14, BRINP3, ACKR3, FJX1, HOXD10, BCHE, TGFBI, PDE1C, FGF5, NCR1, PDZK1, SLC1A3, NPNT, CDYL2, CATSPER4, ZNF732, ETNK2, MYT1L, GJD2, RASGRF2, RSPO4, CD70, PRPH2, TMEM215, REG1B, KLF12, NPHS1, CDH23, LRTM1, NPVF, RNF43, CLYBL, IPCEF1, POU6F2, AFF2, TMEM196, JPH1, GLT8D2, ADGRG6, MATN4, DSCAM, FCER2, SORBS2, GYPA, LY6G6D, NEUROD1, FRMD6, CNGA1, VHLL, TSPAN17, ADGRL3, CCNO, ASCL5, NRL, GPC6, EYA1, FOXA1, ATOH7, PDLIM3, MOB3B, TNFSF11
Column: vdaf194_suppl_supplementary_tables_3.xlsx-DE_genes_WNT_vs_other-HGNC_ID

Genes (1170): USP43, FZD1, RALGPS2, SCGB2A1, FUT9, IL2RA, FGF10, TH, KCNA5, FEZ1, CHGB, OR2A42, GSTA1, ADCYAP1, MOS, RXRG, TULP1, XDH, NR2E1, ABCA7, TPBGL, FOXD4L5, GRIK1, GNG3, SFN, PDX1, F3, HOXB8, SLC6A5, CNTNAP5, FGF5, NCMAP, KCNN1, MMD2, GPR61, TM4SF5, NETO1, TCN1, PSKH2, MTNR1A, DKK2, SLC2A4, SLC2A14, COL25A1, PCDH11X, PDE11A, COL23A1, SHOX2, CRB1, LPAR3, HK2, RTP5, DRC1, FZD10, MYO3B, HOXA5, SEMA6A, TLX3, SLC4A1, HPCA, SSTR4, KCNJ12, ZFHX4, KCNH5, KLK13, MYBPHL, OR2K2, ALDH1A3, TRIM51, RD3L, NPW, NUPR1, INPP4B, IL9R, P4HA2, SAA4, GPR62, NFATC1, LMX1A, TGM3, PRDM12, PRAMEF17, MUC16, INSM2, KLK2, ASCL5, NYX, GLI2, DISP3, OR2T33, OSTN, EFNA2, PKHD1, DNAAF6, HOXD13, ISM2, ITIH5, PRKD1, C1QL1, PTGIS, HOXD10, MAGEA11, TRIM58, SYCP1, STX3, EGFLAM, ARHGAP28, C7orf33, NDST3, ZFP42, LBX1, KIF21B, CNTN2, MDFI, ENAM, NR2E3, NOTUM, NEBL, TLX2, TRPC7, CLEC10A, TMEM171, DRP2, LAMC3, COL21A1, SSTR1, TBX3, UNC119, DAGLA, MMD, ASCL4, GJA3, LACTBL1, GCK, CACNA1S, TEX15, GLB1L3, CLDN1, HDC, NTRK3, PRODH2, TACR3, KCNK9, PRLR, PLCH1, TMEM260, AHNAK, MAPRE2, DPPA5, C14orf39, MNX1, PGM1, CDH7, ZC3H12C, OR2M3, UBE2QL1, TRIM49B, PTPRR, SFRP5, KCNG4, TNNI2, SP6, CLDN34, ROBO2, GRIN2C, IL9, RFPL4AL1, CLIC3, IGLON5, PPFIBP1, DACH2, TBR1, MS4A4A, GPR50, MAFF, MET, PDLIM3, ZNF215, GNB3, MPP3, FAT2, KRTAP11-1, EYA2, NGFR, ZFR2, TMEM233, GPR68, HOXC10, XIRP1, MC5R, NKX2-2, CAPN6, VSTM2A, GATA4, NTSR1, HAPLN3, DMRTB1, MYZAP, PRL, OR4N4, OR1J2, MYRF, LDHC, SMIM10, ADGRL2, FRMPD1, SYT8, GPR15, SLC4A11, DRGX, SPOCD1, SLC5A8, CACNA2D1, MYOZ3, SNED1, PLPPR5, MC2R, CD14, OR2H1, POU3F3, SNCAIP, ARC, ADPRHL1, FREM2, CRLF1, OR1L1, DNMT3L, AIPL1, NHLH1, BCHE, EFCAB5, KRT32, PNMA3, TTBK1, GUCA2A, KRT3, VTN, ACTN1, LCN15, FLNC, SLC26A7, MPP4, OTOG, SP5, TWIST1, SST, CELF6, MYO3A, RHBDF1, TMEM244, CCKAR, KASH5, LRRC18, KIF26A, ACSS3, RYR3, INHBB, KCNT2, KRT14, MAL2, CA4, RFTN2, GNG13, HOXC11, PTGDS, ABHD12B, RD3, SAMD7, ADAMTS6, TDRD5, ATP2A3, TGFB2, RPH3A, C1orf141, EPHA8, TPRX1, GOLGA8K, RSPO3, EEF2K, PPP1R3G, SPNS2, EMILIN3, NDST4, COL10A1, HOXB13, PLA2G4D, HOXC12, FBN3, SOX2, PRR35, PPP1R17, PRPH2, RSPO1, CNGB1, QRFPR, OR10W1, HMX1, EVX2, EMILIN1, IL22, PTPRQ, CCL8, NRL, C5orf46, GK2, WNT9A, CYYR1, ZDHHC22, DYNC1I1, SHROOM2, WDFY4, CCER2, KLHL4, EYS, DRD2, PCDH18, TMEM229B, SPINK4, TNNT3, LEMD1, FAP, WFIKKN2, PRR32, EPHA7, FAM216B, KRTAP5-5, ZNF385D, RASSF8, LRRC38, DSCAM, MRC1, MAGEA3, UNC5D, ANKRD33, NRIP2, PDZRN3, CAMSAP3, LGR5, CSAG3, BST2, SERPINB11, MAS1L, MATK, KLF1, GPR139, ANKRD6, DLX1, TCERG1L, XKR9, PTGER2, TRPM1, DMBX1, ILDR2, PRPS1L1, YPEL2, GPR88, CCDC89, MMP11, GRID1, SPMIP9, NPY4R, RLN2, ASPDH, DAB1, GRIA4, SLC13A3, KRTAP10-11, ITIH2, MAP7D3, SPHK1, C6orf118, MYC, CRIP1, PTHLH, AMHR2, DEFA5, EMX2, MYO1H, RPGRIP1, UCMA, CSRP2, TSHZ2, FEZF1, LRIT1, TRPM3, CA14, AGXT, GAL, GOLGA6L2, LCNL1, NKD2, RASD2, GJD2, APCDD1L, FOXE3, FSTL5, DOCK10, ESYT2, KLRD1, NEU4, KNCN, CHIA, BCL2, ROM1, FOXA1, MYCL, HOXD12, FSD1, RASGRF2, COL27A1, DLL3, GABRG1, HAND1, TMPRSS6, PCYT1B, ABCA8, OR13C2, DRAXIN, GLP1R, CSPG5, POU3F4, AARD, DCDC1, CHST9, WNT6, NKD1, USP2, TNR, HOXC9, LHX4, EPHB6, TNNT2, HOOK1, ATP2B3, FABP7, CSH2, PATE4, RAB33A, RREB1, IRX6, TTC9B, TRPC5, INHBE, OR2A7, GAST, GPR12, MYH7, KCNA1, CPLX4, ZNF385B, GRIP2, KRTAP10-5, EHF, RNF183, MYL7, ZNF462, METRN, FRG2, ST8SIA5, FLT4, NMNAT2, CPLX1, ABCC8, POU2AF2, HLX, TNFRSF18, RAMP3, HOXA1, EYA1, BSPH1, OR5D18, KCND2, GREM2, EDN2, KCNV2, HES3, GNGT2, SAG, MAGEC3, RCVRN, HMGA2, CCDC172, CPAMD8, ADRA1A, FGF19, OPRM1, XAGE5, CUBN, SLC6A18, USH2A, ZAN, SMIM43, NEUROG1, HOXD8, ETV3L, CASP7, PKP1, GRIK4, VSTM4, WIF1, TIGAR, DKK4, KCNG1, SATB2, CRISP2, GABRR2, BEST3, CDH24, GALNT14, GUCY2D, WDR72, PATJ, CHRM3, PTGER3, RNF175, KLK12, GCG, SPINK5, PDK4, TNNI1, CRYBA2, USH1G, DSP, GLRA1, CACNA1F, POU3F2, MFSD6L, IQCJ-SCHIP1, MBOAT1, POU4F2, DAW1, SRL, RERG, UBASH3B, TNFSF14, SLC1A7, GRXCR2, LHX3, MCC, KCNU1, NLK, PPP1R3A, BMP5, TTR, SCN7A, PRKCB, GADD45G, ITPR3, SOSTDC1, ENTPD8, SLC13A2, GPR78, PALM3, ARL4D, HOXD11, MYO7B, PDPN, PI16, ASS1, SOWAHC, ZNF311, ZNF716, DCLK3, RGS9, PAPPA2, SPSB4, KRTAP10-7, PREX2, GRIK3, NNAT, GABRR3, TFAP2D, SPATA31E1, OR11A1, KIF12, KLK3, AQP7, VGLL3, SPHKAP, ONECUT1, HMX3, TPTE, OR13C3, QPCT, PABPC5, AP5M1, KNG1, PTX3, TKTL1, PREX1, TGFB3, SPATA12, ANKUB1, PITX3, TMC2, OR1F1, MIMS2, SMPX, PAWR, GARIN6, FEV, ADCY8, RBP3, GAS1, TSPAN9, TPH1, FAM178B, TMEM239, KCNJ5, FOXI3, PAPOLB, SEMA3E, TPPP3, LTC4S, HOXB7, SCML4, SPRR1A, NTF3, ZNF488, MSR1, SULF1, TRIM49C, STEAP4, AANAT, DSCAML1, ADRB3, OOEP, RUNX2, CTTNBP2, RRAD, POTEE, ADAMTSL1, LRRIQ4, DAPL1, HES2, SYT6, PTH2, HS3ST2, TMEM144, KCNJ18, GPRC5C, UGT8, TRIM48, CABS1, MAGEA12, SLC1A1, SLC6A19, GALNTL6, ABLIM3, MYL10, LECT2, MMP3, FTCDNL1, ELF5, MYOCD, SGK1, ENTPD2, TCP11X2, BARHL2, EOGT, ANO2, SMIM24, DDX31, CDH23, GAB1, GABRA4, FAXDC2, KIRREL2, C2CD4A, NWD2, TEKT1, TMEM132C, TSPO, DTHD1, OTX1, PPP3R2, OR2AT4, MAB21L2, NRTN, SLC19A3, L3MBTL4, RHO, PRAMEF2, GHRHR, CNGB3, PTCH2, EPHB4, KRT19, ZNRF4, MDFIC, SV2C, TAMALIN, AKR1C4, IRX1, KCNA10, SLCO4C1, APCDD1, UGT1A8, SPX, MAP1LC3C, HOATZ, ARHGAP36, KRTAP10-6, ABO, LRP8, SCN5A, CPNE4, CXCR4, XPNPEP2, NEUROD4, PDE6H, IL27, CASQ1, ASCL1, RTP1, RORC, CILP2, NKAPL, ZNF679, CYBRD1, FOXJ1, IRAK3, EVC2, POTEF, ZC3H12A, CYP11A1, SFRP1, KCNJ2, GLI1, GYPA, MGP, INSC, CPNE6, ALDH1A2, NPVF, TBX18, PDE1A, ANGPTL2, PDC, GC, TBX21, C2orf66, DMGDH, ZFP36L1, FMO2, KCNJ3, SOX9, CRACR2B, GRIN3A, CXXC4, CFAP52, NPS, CACNA2D4, NDP, SULT2A1, DYNLT4, FAT1, TBX5, TSHZ3, HTR1A, SLC24A2, CNGA1, CLCNKA, KCNH6, RBM24, SLC35D3, ZNF804A, OR1N1, TMEM207, CRYGD, GFRAL, MEPE, CD19, DIRAS3, OPRD1, PRAMEF8, HCAR3, CNTNAP2, PYDC1, HTR6, GIMD1, KRT36, TMBIM6, CHST8, AKAP4, TTC6, GABRA2, NEUROD6, SULT1C4, HSPB2, NOTO, GCNT2, GABRA5, DAND5, PRAMEF14, BOC, NTS, ENC1, STOML3, PBX3, NFAM1, SEZ6, ZNF804B, ABCB4, CCDC169, IGFBP5, IP6K3, GPR63, TRIM63, GRK1, SLCO6A1, FOXG1, FGF23, CHST1, KLK15, ANKRD33B, FCER2, SLC6A3, TWIST2, PLPPR4, TMPRSS3, ATOH1, HCAR1, ITGBL1, A4GALT, HORMAD1, CCIN, CROCC2, TSPEAR, GNGT1, CLDN4, GLYATL2, AMBN, BNC1, HOXD1, RDH8, GUCA1C, GDF7, CADPS, MYCN, CXCL14, SNTG2, HHIP, HMGCLL1, ZNF516, KCNB2, OR12D2, AJUBA, ABCG4, EOMES, GBP1, RASGEF1C, KRT17, AQP3, NEU2, FAM174B, PITX1, CCDC42, ANKRD35, TLL1, CFTR, PEX5L, KIAA1210, CACNG7, DEFB119, KCNIP4, AQP5, RP1L1, RBMS3, NRG3, SIX6, HOXA13, UNC5C, NLRP11, OBP2B, DSC2, TRIM49, SERPINB10, GRIK2, SBK2, PTCH1, CAPN8, PID1, PNCK, GCGR, ZMAT4, GNAT1, BAIAP3, DBX1, MAGEC1, ADAMTS14, ASPN, DNTT, STPG3, MSC, DLX2, SYT4, NPY, LLGL2, ALPP, HOXC6, SLFN13, RESP18, ASIC2, LRRTM3, NDNF, HS3ST3A1, OTOP2, ESRRG, BARHL1, KCNN4, LRIT2, CSMD1, CACNG5, RFPL4B, MCOLN3, MPPED1, LMAN1L, RSPO2, FEZF2, SIGLEC1, HOXA2, IGSF21, GREB1L, CABP1, IQCF3, PLCL1, CTNNA2, DMRT2, RAX2, HS3ST5, OGN, SSTR2, SMOC2, NPAS1, GLDC, PLSCR5, CALML5, WNT16, RPL3L, NKX2-5, HOXD4, SLITRK2, APOD, CYTL1, PCDH17, RASSF9, EPO, P4HA3, CRX, B4GALT6, DOK6, KCNA3, SI, SPANXB1, PLXNA2, NKAIN4, MID1IP1, NXPH1, CCDC169-SOHLH2, KCNJ11, OSBP2, KRT222, DGKB, PAX9, PCNT, NPFFR2, SLC22A8, NR0B1, CDHR1, TPD52, PDE3A, SLC13A1, FOLR2, EPHA1, OR2A1, LYPD2, LOC124900192, WNT10A, KLK4, CALCB, KLHDC7A, THRB, KLK10, EDIL3, DLX6, CABP5, C18orf63, GLI3, CCBE1, PRSS12, ABTB2, CLMP, CHN2, PNPLA3, INPP5D, SOX13, MYLK3, ABCB9, OTOP3, CDH18, EXOC3L1, MUC19, VASH2, ADGRD2, SOX3, HTR2C, KRT83, POU6F2, TAC1, DNAH5, EMX1, MME, TMEM114, SYNGR4, OR1B1, TPO, PYY, NXPH4, KLK11, ABCA6, MLN, SLCO1C1, TDRD9, FOXD4, FLRT2, CHRNA2, SLC6A4, DMRTA1, ADAMTS12, EMB, GRAMD1B, SLC44A3, PPP2R2C, HOXD3, TERB2, MRAP2, EPHA6, NYAP1, BHMT, LIN28B, GLYAT, CLEC18A, RAB20, CACNA1G, NID1, NCALD, RGS21, BSX, NEUROD2, OR2W3, SCG5, CTAGE15, HOXC13, SCGB1D2, CALN1, GLYATL1, IMPG1, SRGAP1, PPM1H, CCDC68, KRT16, LRTM1, CPLX3, OR2T8, BLK, NTN5, GSG1L2, IMPG2, NXPH2, OR13C9, MYLK2, STRIP2, CPN1, NTN1, RALYL, CASQ2, PTPRU, LOC122455340, SYNPO2, SLC14A1, THBS4, ST8SIA2, BCO1, DLX4, CPM, CABP2, LRRK1, CLC, ADH1C, LHX5, GRM8, REG1B, ITGA7, HOXD9, ARHGEF26, CRIP2, OR1Q1, FOXA2, MAK, PLXND1, PRAMEF19, GBP7, FGF6, MDGA1, ABCA4, MCOLN2, HAP1, TMEM132B, CHRM4, RLN1, CFAP107, TSPAN18, PROKR2, ESRRB, DENND2C, MICAL1, GSG1, TNP1, DNAAF3, PLXDC1, ELSPBP1, DLX3, KCNJ6, OTX2, MACROD2, NUAK2, IFITM10, RP1, NPHS1, RGS9BP, LYVE1, DRC11, SYBU, FIBCD1, TAL2, KRTAP10-10, NPR3, SPZ1, HES5, CDX1, ASTN2, PRMT8, HCN2, GBX2, PTPRO, CMTM7, FA2H, KCNQ5, IGF2, PDE6G, CDX2, GABRG2, AGTR1, OR14A16, PIRT, CHRNA1, A1CF, FGF20, PAQR9, STMN4, ID2, PLXNA4, KERA, POU5F1B, SEMA7A, TNC, GRM6, PRAMEF20, TRPS1
Column: vdaf194_suppl_supplementary_tables_3.xlsx-DE_genes_SHH_vs_other-Ensembl_Gene_stable_ID

Paper: PMC12559851 (part 6 of 9)
